Paper: PMC3743918 (part 2 of 2)
Source: Rummagene, which extracts columns of genes from supplementary tables. Genes are given as human symbols even where the study used another organism, and not in the table's order.

Column: pone.0071059.s004.xls-Sheet1-Unnamed_17
Genes (954): DPYD ITK DENND3 SFT2D1 PGK1 CLEC1B TRIM21 MEGF11 HPS5 ADAM9 LAP3 HECA AGER SLC3A2 SLIT2 SPOCK2 MIA2 RASSF4 DEGS1 CD160 TRPV2 LCP1 PCTP RALA CSF3R HCST TMEM255A DAPK2 IFNGR2 CSF2 SH3BP5 MEF2A ID3 FGL2 KCNK3 HOXA5 GUCA2A PSMB9 OLR1 ICAM2 CD96 GSK3B KBTBD2 HYAL2 ARHGEF15 SPARC ITGB2 KLHL2 RAB11FIP2 STAT5B TASL LGALSL ITM2A PLPP3 RSRC1 FYN TJP1 RAB27A CAVIN1 RHOG PTPRC RIF1 EPAS1 ACRBP SFTPD HLA-DMB PLOD1 SLC15A3 LPXN ULBP2 MGAT4A TUBB1 RNF182 ZNFX1 STRN3 NEDD4 PPBP LAMC3 PMP22 IFI44 KCNN2 HLA-DPA1 CD40 DIPK2A ACVRL1 MNDA GIMAP7 BMP2 STX12 PRTG TTC7B SIRPB1 C1orf162 SAMD9L STARD3NL HEBP1 FCN3 CD93 CAMTA1 GPR68 SPRY4 DOK1 ANKRD50 IGSF6 ADORA2A INMT GLS CASP8 CIP2A SLC1A1 SLC44A1 ICAM1 NPR3 PALD1 APOL4 GRM8 C1D PTPRJ ARHGAP25 RASGRP3 ACO1 WASHC4 TCIM S100A10 TMEM243 FCHSD2 LHFPL2 HACD1 TAOK3 PLEK SOCS2 RELB SOSTDC1 AKAP13 ADGRL2 MAP3K3 CETP ITGB6 DYSF PARVB PTN SASH1 RARRES2 PAPSS2 LCP2 LGI3 EXOC6 TNS1 SERPINB9 P2RX7 LAIR1 SPN BCL2A1 PIK3AP1 BCAT1 FCER1G TIE1 SGPP1 NFAM1 PLEKHB2 ACADL ADCY4 SCARF1 ARRDC4 CHST1 CAV1 MSN FLT4 UBE2D3 KMT2E C1orf54 CHRM3 SLC5A9 IL33R RECK TTN LACTB JMJD1C OTULINL ADRB1 ABCG1 B2M NR3C1 DOCK6 RASSF1 FADS1 KLRB1 SGTB CCR5 CLEC4M PITPNB RBMS2 CHST2 WDR44 CLIC2 LBR SERPING1 BICD1 PRX RNF149 FYB1 C3AR1 VEGFD CGAS NES CAVIN2 CLCN5 MCOLN3 SSTR1 EGR2 NECAP2 ST6GALNAC5 GBP2 FHOD1 HPCAL1 CTSW EMP1 CD83 BTN3A1 PDSS1 TM4SF1 FGD3 IL1RN TNS3 COL4A1 TM6SF1 NABP1 CARD6 PTAFR ELMO1 RGS9 CDO1 SNN PLXND1 ITGB3 RSAD2 USP38 TSPAN4 RGS18 F11 RASGRP1 IFIT3 RAP1GDS1 SIDT2 PRKD3 NUMB PSMD12 NID1 SCEL MALT1 SOD2 TMEM74B LMCD1 SEMA6D AQP9 ENG RIGI PVR FZD5 BST2 MTF2 PAQR5 USP25 CD58 PXDC1 SPI1 DCHS1 HK3 CGNL1 SYT11 ARL5A APOL2 CCRL2 GUCY1A2 PDE1B PLAA FAM204A SERPINB8 RPL10 TSPAN9 ITGA5 SOCS5 DCN CASP5 SERPINE1 TEAD4 TNFAIP6 SLC38A2 OSTF1 RECQL PIK3CG ZNF649 MFNG SCD SEC23A PTCRA GNGT2 CXCL11 MAFB RIT1 TMBIM1 TFEC CHN1 RAP2C MCOLN2 HIP1 WWC3 VPS26C GMFB TSPAN14 ARHGAP30 LRCH2 DDX21 DAB2 P2RY1 COL4A4 DOCK11 CD14 MXD1 PRCP TTYH2 FZD4 SLC6A12 VAMP5 HBEGF CYP3A5 HHEX CTTNBP2NL POPDC3 IL18RAP IL27RA CYSLTR2 NETO2 PHLDB1 GIMAP4 THBD SNX10 RAP2B IL18R1 CD80 TMSB10 RTN4 RAP2A GIMAP6 GNA13 FAP ADAM19 FBP1 CRLF3 IFIT5 RHOF SIGLEC11 MOB3C OAS1 GUCY1B1 SH2D3C TNFSF13B CPM ARL5B DOK2 DCUN1D5 HOOK3 WSB2 PPT1 CYLD HECW2 PTPN12 CDV3 PTGIR NKIRAS2 XRN1 CD53 PITPNM2 PLEKHG2 APBB1IP CLEC7A OSTM1 ETS1 STARD8 GSTO1 PSMB8 GCH1 GPR174 CFP C1QTNF5 CORO1A P2RY13 SQOR LSM6 GJA5 FOXF1 S100A3 RAB24 IL2RB PIEZO1 CHSY1 LIN7A CD86 RORA SRXN1 RPE NFE2L3 JAK2 CD244 MPP1 DOCK2 RGS16 ARL4C TAMALIN CLEC1A PSMA7 CYBB CRMP1 UBE2L6 IL32 KIAA1586 IFNAR2 ARHGDIB APLN MAF ZBED2 KLRF1 RAPGEF4 AFF3 TCP11L1 CMTM3 RASA2 MAD2L2 ACE LAMP2 BCL10 ALOX15B MKNK1 ATP1B3 CCL5 NDRG1 EPB41L3 SPCS3 FAS MAPRE2 RBMS1 TAP1 CA4 ZBTB2 HSD17B6 EPB41L2 GZMB TLR4 ACTR2 PKNOX2 LYZ SEH1L SLC25A37 KCTD9 HAVCR2 PTPRO IL18BP RAMP2 ATP2B1 ADGRF5 STAM RPS6KA3 CAPZA2 PPP1R12A ADAMTSL4 PREX1 STXBP6 ROBO4 HRH1 TUBB6 LRRC32 ARPC2 SGIP1 SIGLEC7 RIPK2 TACC3 GARRE1 EMCN ALAS1 SLC25A32 PLAGL1 HYAL1 MTRR CCM2 CDH19 RAP1B ACTR3 ITGAM KIAA0040 UBE2W NLGN4X SYP C2 FGFR1OP2 CDC7 RTN1 SLCO2A1 PPM1D CKS2 CREB5 SERPINA1 IL4R TMEM52B MUCL3 PHF20L1 CACNA2D2 HOXA2 NCF2 RASIP1 ITGB1 LONRF3 LGALS1 PRNP FN1 IFIT2 BDNF SLC24A4 KRAS FSTL3 CMKLR1 REN SERINC3 GNAI3 HSPA6 SPHK1 UBP1 GNB4 CD5 CPEB2 YAF2 SLC6A4 APOL3 EFNB2 STK4 EYA3 ANKRD29 PHLDB2 COL4A3 ATXN3 NINJ2 FMNL2 KCNMB4 CCR1 PRF1 PPARD SLC35G2 SNRK RAB8B LEPROT FGF2 C1QA MACF1 WNT2 IL7R FBXO30 CLEC2B NOVA2 SEMA6A SRP72 STRN NKG7 ZDHHC14 ADPRH NSMAF ANXA3 HLA-DOA LNPEP SELPLG HAS2 FAM43A CYP2C9 EVI2A COL4A2 GIMAP5 SP110 RAMP3 PLEKHO1 RYR2 HHIP DPYSL2 CD300C ARHGAP9 MCMBP PLA1A ACSL4 AP1S2 PCDH12 CDR2L NCOA3 CD300LG AIF1 SMAD6 BMP1 CA2 SLC6A14 GPR65 PIK3CA CYP7B1 GALNT18 IRAK3 DICER1 TBX21 ELOVL7 PJA2 MYH9 PDGFRA TUT7 GIMAP8 KLF11 CD44 S100A8 SHTN1 SLC31A2 OSBPL11 PDCD1LG2 MX1 PPFIBP1 DDHD1 CREB1 ARHGEF2 GFOD1 DNM3 FRMD4A AQP1 HLA-E DR1 HEYL PANX1 PTPRB LIPG IRF8 MBNL3 TBXAS1 CCR2 LAMA4 HIVEP1 GABARAPL1 EGFL7 HCK IFI44L SCTR ATP11A ITGA2B EIF4E2 APAF1 RNF13 IFNG SOCS1 EFCC1 C4BPA BACH1 CDC25B GNG11 RACGAP1 PDGFRB PDGFB VEGFC LARP4 SDCBP SMAD7 WTAP ANTXR2 EMP2 FGR TAL1 SH2D1B BNIP2 FCHO2 GPR4 AOC3 HERC4 CLEC4D TIMP2 NFE2 STARD13 FMNL3 RRAS SIGLEC9 IRAK2 C1orf198 MYRF NCKAP1L STAC PTPRE RAD21 EMP3 HSD11B1 NRGN FLI1 LRRN3 CXCL9 HLA-DMA MOGAT1 PTPN1 BATF2 LAMP3 RRAGC CLDN18 PPARG P2RY14 GATA2 WARS1 ADGRG2 CXCR6 GNAI2 MME PAG1 KLRK1 DPEP2 MYD88 FGD2 BTN3A3 WSB1 PLEKHG1 CD5L TNF TGFBR1 SIRPD ERG S100A4 HK2 SIPA1L2 ARHGAP29 PITPNC1 PARP14 APOBR ARF6 PLXDC2 RAPGEF1 EDIL3 ITPRID2 GNLY PLA2G4C FXYD6 DISP1 FEZ2 PPM1M SLC19A1 NRCAM BTN2A2 TBX3 PTPN21 TLR7 POLK ITSN2 RSPO2 EDNRB TMEM100 DNAJB14 BIN2 ARL6IP5 HERC5 HPGD SBF2 TAP2 TYROBP BANK1 DACT1 TNFAIP1 TBX2 LBH MAX SLC8A1 PARP12 GPR84 FADS3 CALCRL FGD5 CCNJ LPL FGL1 CLDND1 LAPTM5 ACOXL ETV1 CCL8 BACH2 B3GALT2 CYRIB GBGT1 GNPTAB CBL APBB2 SLC27A3 NDRG4 TMED5 INHBA EHD2 GIT2 DDAH2 IL1B LSM10 MICB TNIP3 STX11 LONRF1 STAT4 NR1H3 HSPB8 RENBP ITGAL EVI2B BTK QTRT2 ARRDC3 ATP8A2 NRN1 CD3G CD6 CDK2 ARPC5 UNC13D FRAS1 PIP4P2 AKT3 SLC25A19 ASRGL1 RETN CLIC3 SUCNR1 SEMA3G ARHGEF3 TRPC3 TMC7 SLK CFLAR PCDHB9 AGRP SAMD3 P3H1 MAP3K11 GJC1 LRRC8C MTHFD2 OSBPL8 TBC1D15 POGLUT2 BST1 RP2 JAM3 ABI3 SIAH1 KCNK17 EML4 MSR1 GCA ERICH1 FADS2 TPK1 PLA2G1B CLEC4E ADCY7 G0S2 ALOX5AP CLEC4A NFKBIE RAC2 FBXO5 PRKCH CNOT8 DENND4A OASL DACH1 KDR EIF2S1 PPP3CC BCL6B GZMH HMOX1 MYO1F ABCA3 RHOBTB2 TNFSF10 CORO1C LIMS2 LRRK2 LYL1 EPSTI1 CD99 RAB21 EPS15 SLC39A8 ZYX SWAP70 PEA15 RASAL2 IFI35 JAM2 EHD3 LAMB1 GRIA1 DUSP6 RIPOR1 RAB32 KL AGTR2 SYK TEAD2 CD2 CD300LF GPR146 FCN1 GRPEL2 RASGRF1 LGALS2 CHI3L2 CLIC5 GYPC TUBB BMPR2 RASSF2 MIER1 F2R DLC1 KIDINS220 TREM1 ARID4A CASP4 SLCO1A2 IL21R ARPC1B ARHGEF26 THBS1 TSPAN7 PRKAR2B PICALM GJA1 VEPH1 ARHGAP28 TNFRSF1B P3H2 GYPE FSCN1 CEMIP2 CD274 CLEC10A TRIM24 AGTR1 ARHGEF10 GMEB1 LY86 HPN EEIG2 JAML TLR8 ATP6V1B2 IL10RA NOTCH4 CSTA CCNE2 DOCK8 AGTPBP1 CST7 CLIC4

Column: pone.0071059.s006.xls-Sheet1-Normal_vs_IPF
Caption: are randomly derived from different samples under different status. Signature genes are listed in **Table S6**  Signature genes. 130 significant expressed genes (65 up regulated and 65 down regulated) was selected as the key signatures for each comparisons, TWC analysis shown that they could be used to strongly discriminate normal and disease conditions, and for the comparison of normal versus IPF or the comparison of normal versus sarcoidosis, stronger or weaker sample cluster can well forms according to the expression measurements. The complete gene lists were in Table S6.(XLS)  Click here for additional data file
Genes (65): ASPN CXCL14 GPR87 SLC27A2 COL1A1 CABYR CHST9 SLC4A11 SOX2 KRT17 CCDC170 MMP10 SAA4 F2RL2 MMP13 KRT15 HSPA4L SPATA18 RARRES1 COL15A1 EYA2 PLA2G2A COL3A1 PCSK1 MMP1 SPAG6 CILP SIX4 TMPRSS4 SPP1 SERPINF1 MMP7 CXCL6 SULF1 LRRN1 COL1A2 CFB SFRP2 IL13RA2 IGFBP2 TRPV4 DNAJC12 LCN2 CNTN3 COL17A1 C6 MAP1A DST FGF14 MUC4 KRT5 CLIC6 KLHL13 GREM1 CTSK S100A2 BPIFB1 COMP TMEM45A EFNB3 POSTN CIMIP1 CRLF1 CP PIP

Column: pone.0071059.s006.xls-Sheet1-Unnamed_1
Genes (62): ANKRD29 HSD17B6 PDZD2 SLCO1A2 NOTCH4 CRTAC1 ADRB2 ANOS1 HHIP MYRF DNM3 ANXA3 ST6GALNAC5 DAPK2 GRIA1 LGALSL BDNF SLC1A1 PRX VEGFD OLFML2A KCNG3 DHRS2 FZD5 HYAL1 RAB17 EFCC1 C1orf198 GRM8 JPH1 NDRG4 CYP3A5 SH3GL3 P3H2 GPM6A CNTN6 HMGCS2 MME LMO7 LAMA3 STXBP6 UNC13D TUFT1 SLC5A9 SLC39A8 DENND3 CHRM3 PTPRB EMP2 DLC1 CTNND2 MAPK4 CAV1 SPRING1 TNNC1 AGER PLA2G1B SGCG CHRM2 ADRB1 NINJ2 CA4

Column: pone.0071059.s006.xls-Sheet1-Normal_vs_Sarcoidosis
Genes (65): TEKT1 CCDC170 ATP12A SIX1 PCSK1 VTCN1 COMP RIBC2 TMEM45A DNAAF6 COL3A1 TMPRSS4 CIMIP1 COL1A1 MUC4 CHST9 CXCL14 DNER CXCL6 CLCA2 CCNA1 MMP7 SPATS1 SOX2 CFAP43 SLC27A2 SPP1 EYA1 DNAH3 SAA4 SPATA18 SERPINB4 GREM1 CAPSL STOML3 EYA2 ABCA13 DNAI3 SPMIP6 MS4A8 MMP1 POSTN DYNLRB2 KRT17 KLHL13 SIX4 DNAI1 BPIFB1 CP MMP10 KCNE1 COL15A1 AGBL2 KCNJ16 KRT5 ODAD2 EFNB3 ERICH5 SPAG6 SFRP2 NPTX2 CLXN CNTN3 MSMB CAPS

Column: pone.0071059.s006.xls-Sheet1-Unnamed_4
Genes (62): SPRING1 ADRB2 KLF2 AHNAK CHCHD7 INPP1 BDNF SLIT2 PTPN5 RASIP1 TMEM88 ZNF655 JPH1 ANGPTL7 GPM6A SEMA3B KIF13A CNTN6 VEGFD CGNL1 CYP3A5 CHRM3 DOT1L PTPN21 PRKCZ KLF6 HYAL1 KCTD14 LAMA3 LSS HHIP HSD17B6 SCHIP1 P3H2 TAMALIN CRTAC1 LMO7 TUFT1 MICAL2 FKBP1B NDRG4 RHOBTB2 EPAS1 C1orf198 MYRF NOTCH4 FZD5 GATA2 MAPK4 ECHDC2 DAPK2 EMP2 ANXA3 PDZD2 ACOXL GRIA1 ADRB1 PITPNM2 SELENBP1 DENND3 HPCAL1 SGCG

Column: pone.0071059.s006.xls-Sheet1-IPF_vs_Sarcoidosis
Genes (65): CLIC2 LCP2 RAPGEF4 GIMAP5 USP25 RIGI TNS3 CD93 COL4A1 PREX1 ERG ASRGL1 CD80 PTPN12 SLCO2A1 LRRC32 SPOCK2 IL7R FXYD6 CLEC2B S100A3 GCH1 SEMA3G PRF1 PAPSS2 S100A4 PCDH12 SCARF1 CCRL2 PTGIR RGS9 SLC39A8 SEMA6A VAMP5 ITM2A ADORA2A TEAD4 ADGRL2 HECW2 ACVRL1 GIMAP6 ETS1 FLI1 WARS1 NKG7 ICAM2 RALA FGD5 HPGD GZMB IL32 VEGFC MFNG SMAD7 BMPR2 ST6GALNAC5 HSPB8 BACH1 STX11 CD274 NES APOL3 CEMIP2 PAG1 SH2D3C

Column: pone.0071059.s006.xls-Sheet1-Unnamed_7
Genes (65): DLEC1 DNAJA4 C11orf16 TEKT2 ROPN1L DNAI1 TSNAXIP1 FHOD3 C6 LRRC56 ST6GALNAC1 LRRC34 NME5 INHBB SPMIP6 DZANK1 SIX4 CIMIP1 DYNLRB2 PLPP2 CFAP46 AK7 MS4A8 CNGA3 SOX2 DNER DNAI7 CCDC170 MYB CHST9 SCGB2A1 SPAG8 EFHB EYA1 CCNA1 CLDN8 TEKT1 HS6ST2 KRT15 DNAAF6 KLHL13 SPAG6 SPATA18 CAPSL SPA17 CAPS CACNG6 CLIC6 DNAI3 PTPRT SLC27A2 PPP1R14C SLC52A1 CYP2J2 CFAP43 CLXN AGBL2 PIP WDR49 CFAP45 ODAD4 DNAI4 KCNE1 SIX1 ELMOD1

Column: pone.0071059.s005.xls-Sheet1-Normal_vs_IPF
Caption: down regulated genes (Figure 3C). All signature genes for all comparisons are summarized in **Table S5**  Significant expressed genes for each comparison. Supervised classifications based on TWC results (SAM method) further extracted significant expressed genes that could be used to distinct one condition from another. Comparison of normal with IPF generated 197 up regulated and 275 down regulated significant expressed genes. Between normal and sarcoidosis, there are 96 up regulated and 174 down regulated significant expressed genes. To sarcoidosis, IPF has 382 up regulated and 826 down regulated significant expressed genes. Complete gene lists were summarized in Table S5.(XLS)  Click here for additional data file
Genes (197): NEK10 MSMB PTPRZ1 LCN2 AGBL2 SCRG1 LRRN1 SPMIP6 HS6ST2 DNAJA4 EPHA3 C11orf16 SLC27A2 COL15A1 SLC4A11 TMEM45A CXCL6 MS4A8 CAPS2 SPAG17 DNAJC12 SULF1 LRRC34 CLDN8 DRC2 CCDC181 COMP CCL19 EYA2 PLA2G7 PTPRT MUC4 C6orf118 ODAD4 CLIC6 SIX4 CRISP2 PROM2 DRC9 KRT15 FABP6 TSGA10 DNAI1 THY1 F2RL2 VTCN1 SERPINI2 CCNA1 DNAI7 IL13RA2 FGF14 KCNJ16 DST AK7 MMP3 SLC44A4 KLHL13 HSPA4L TRIM29 SCGB1A1 DYNLRB2 C6 ZMYND10 CFB DNER CFAP45 EFHB CLCA2 CLXN SAA4 TRPV4 DNAI4 SPATA4 TDO2 ST6GALNAC1 DNAAF6 FHOD3 S100A2 SPATS1 ASPN CAPS FNDC1 EYA1 SPAG6 SCGB3A1 KCNE1 MMP7 KLK12 SRD5A2 EFNB3 FHL2 SERPINB4 SLC51A COL3A1 GABBR2 CABYR ATP12A AKR1B10 POSTN CXCL14 CIMIP1 SPATA18 KATNAL2 WDR49 ROPN1L SOX2 CFAP161 KRT17 CNTN3 SERPINB5 PIERCE1 LTF DNAH3 SLN SRGAP3 SPP1 RSPH14 TEKT2 CFAP43 CXCL13 KIF19 SFRP2 ODAD2 TEKT3 NPTX2 CEMIP B3GNT3 C1orf87 SIX1 GPR87 CFAP100 CRLF1 TEKT1 FAT2 DNAH7 BPIFB1 CCDC170 PLA2G2A COL5A2 RIBC2 DNAI3 CILP CTSK FUT2 PIP STOML3 CP GREM1 BBOF1 RARRES1 MMP11 SERPINF1 MMP10 SOWAHA STK33 LRRC18 SCGB2A1 SYT8 C22orf23 ALDH3A1 ERICH5 TMPRSS4 ALOX15 PSAT1 GSTA3 SPOCK1 COL1A2 POU2AF1 PLPP2 EFHC1 IGF1 KRT5 MMP13 PCSK1 SCG2 SLC23A1 LRRC71 SLC22A4 NME5 ABCA13 IGFBP2 CAPSL DLEC1 COL17A1 CDH2 TIMP4 BPIFA1 LRRC46 MMP1 LRRC17 NGFR MAP1A MMP12 CHST9 DNAH9 SLITRK6 COL1A1

Column: pone.0071059.s005.xls-Sheet1-Unnamed_1
Genes (269): HSD17B6 CRTAC1 CDKL2 GATA2 SELENBP1 CLDN18 SHANK2 SUSD2 EPB41L5 HIF3A PARD6B SEMA5A DUSP6 TUBB1 TM4SF1 IGFALS STXBP6 BEX2 HPCAL1 ZNF597 GOLT1A LRRK2 INMT SH2D3C DPP6 CA2 MAPK4 PNMT ANOS1 MDGA1 BTNL3 ICAM4 TINCR IL13 STX11 RGS16 FZD5 BDNF PDZD2 UPK2 NDRG4 AGER KLF4 F3 PRX VEPH1 NEDD4L CDH16 ANKRD29 ADRB2 COL4A3 MYH2 COL4A4 CAVIN2 KL FCN3 DENND3 PTPN21 SPRING1 SLC22A3 MAPT EFCC1 USP25 CYP3A4 TAMALIN ABCA3 GYPE MID1IP1 FOXF1 C8B SLC26A9 SH2D1B AGTR2 EPAS1 CLIC3 PCDH12 ERG ANXA3 AHNAK FAM107A BEX1 FASN TENT5B LAMP3 CHRM2 TMEM100 HEY1 ADGRE3 GALNT18 OTULINL CAV2 ADRB1 LONRF3 SLCO2A1 DNM3 SLC27A6 SLC1A1 ACOXL PRDM16 HOMER1 GARIN4 KLF6 AQP4 HYAL1 PTGS2 CAV3 SOX7 TMEM125 TRPC3 SLIT2 PLA2G1B PRKCZ C4BPA TMEM88 KLF2 JPH1 SH3GL3 ANGPTL7 SPRY4 MATN3 GIMAP5 LDLR SEMA3B KLRF1 HECW2 TNNC1 PTPRB SPOCK2 C1orf198 STK31 PIP5K1B SLITRK2 ESAM CD300LG LMO7 MME RBP2 PIGA RHOBTB2 ALOX12 LGI3 MICAL2 USP44 DACH1 HMGCS2 CD55 F11 CYP17A1 SYNPO2L FMO5 ADGRF5 AFF3 CUL3 SCEL OLFML2A ASRGL1 CLIC5 HLF MEGF11 GRM8 GPM6A SEMA6A HOXA6 ST6GALNAC5 PCSK9 KCNMB4 VEGFD RNF128 NOTCH4 P3H2 ZBED2 SOSTDC1 FGFR4 SPRYD7 LRRN3 CACNA2D2 GRIA1 ICAM1 GDF10 SLC6A4 NPR3 CAV1 RASIP1 HOXD1 BTNL8 RNF182 COL13A1 C1orf21 PAPSS2 TIMP3 SLC5A9 BMP2 SLC6A14 FZD8 FRY LGALSL CHRM3 LGALS4 NTN4 MPP3 DHRS2 EIF5 MBIP TUFT1 AMBP CGNL1 CD83 ADAMTS8 ARHGEF26 LAMA3 SGCG HPGD GPRC5A RETN APOH PPFIBP1 TOX PITPNM2 CNTN6 FOSB ITIH2 MYRF NCR1 HMGCS1 SEC14L4 NRGN HHIP C1orf115 AADAC PER3 DLL4 NINJ2 STC1 PGC ROBO4 MUCL3 RAB17 IL20RA PVR SLCO4C1 LNX2 PRSS8 CYP3A5 TSPAN12 SLC39A8 CTNND2 SFTPD TAL1 AGRP CLEC1B DAO EMP2 RND1 DAPK2 SNX25 OCLN ADCY8 S100A3 CA4 TSPAN7 EGFL7 DLC1 ACADL TTN UNC13D SLCO1A2 EDNRB KCNG3 HBEGF

Column: pone.0071059.s005.xls-Sheet1-Normal_vs_Sarcoidosis
Genes (96): SPATA18 CCNA1 CLDN8 SAA4 CIMIP1 CAPSL KCNE1 RIBC2 SLC27A2 BPIFA1 KCNJ16 SLITRK6 TDO2 ATP12A DNER SIX4 ODAD2 KRT5 DNAI3 NEK10 KRT17 LCN2 GPR87 ABCA13 S100A2 EFNB3 SPMIP6 MS4A8 CNTN3 CILP CXCL6 ERICH5 DYNLRB2 COL17A1 STOML3 MMP13 F2RL2 GREM1 CAPS VTCN1 EYA1 SIX1 EYA2 LTF SPATS1 MUC4 CLCA2 POSTN MMP12 TEKT2 AGBL2 COMP CFAP43 SPP1 CHST9 GSTA3 PTPRT MMP10 SPAG6 KRT15 COL3A1 SERPINB4 RSPH14 POU2AF1 NPTX2 SOX2 PCSK1 CP CCL19 CCDC170 COL1A1 CXCL13 DNAI1 LRRC46 TMEM45A TMPRSS4 BPIFB1 C6 COL15A1 KLHL13 PIP SCGB2A1 SPAG17 MSMB DNAAF6 DNAI4 CXCL14 DNAH3 DNAI7 MMP7 MMP1 SFRP2 EFHB C1orf87 TEKT1 CLXN

Column: pone.0071059.s005.xls-Sheet1-Unnamed_4
Genes (171): SPRY4 VEPH1 MTARC1 AGER LSS APOH CACNB1 BDNF MISO1 PRKCZ ABCA3 AKAP13 CA4 RAB17 SEMA3B PLA2G3 PIGA TUFT1 TNNC1 TAMALIN BEX1 CDKL2 ETS2 HOXA6 ZNF165 GOLT1A LAMP3 TIMP3 PLA2G1B SLCO1A2 ADAMTS8 RASSF7 ANKRD29 CACNA2D2 NINJ2 ADRB1 ANGPTL7 KCTD14 IL13 LGALS4 ARHGEF26 CAVIN2 MPP3 EIF5 DAPK2 PTPRB SH3GL3 INMT TTN ACP3 FGFR4 JPH1 EGFL7 DLC1 MAFK DCAF1 NOTCH4 FKBP1B C1orf21 ERG CHRM3 VEGFD TCAP TMC7 TSPYL2 EPAS1 SLC26A9 NPHS1 C1orf198 HEYL ICAM4 F3 KLF2 SGCG CRTAC1 SCHIP1 PKNOX2 HSD17B6 NDRG4 RBM3 HHIP MYRF LGI3 DOT1L PITPNM2 PRX AMOTL2 HYAL1 MICAL2 MAPK4 CAV1 CNTN6 F11 INPP1 P3H2 ICAM5 CYP3A5 TSPAN7 EMP2 ACOXL ADRB2 SEC14L4 DENND3 BMP2 AGRP PNMT SPRING1 SUSD2 CHCHD7 RHOBTB2 MATN3 PTPN5 ECHDC2 RBP2 PDZD2 SLC22A3 PTPN21 BEX2 DGKD SFTPD TOX CTNND2 PGC DPP6 LDLR SELENBP1 KLF6 MAPT JUND WWC3 SLIT2 TMEM97 UNC13D GATA2 CYP51A1 GAB2 FASN STX11 AMBP PVR FZD5 TMEM88 GRIA1 COLGALT2 CCNB3 HMGCS1 NKD1 HPCAL1 EFCC1 GPM6A FXYD4 KIF13A LMO7 MAP3K6 SLC5A9 ASRGL1 AHNAK TENT5B LONRF3 ANXA3 RASIP1 LGALSL ACADL ZNF655 HMGCS2 UPK2 CGNL1 S100A3 HIF3A FADS3 LAMA3

Column: pone.0071059.s005.xls-Sheet1-IPF_vs_Sarcoidosis
Genes (379): GRM8 CALCRL IGSF6 FRAS1 ACADL IL32 P2RY13 PPBP GFOD1 KLRF1 THBS1 CXCL11 FLI1 ICAM2 CA4 GJA1 LYZ CD2 FOXF1 TLR8 IL18R1 HSD17B6 ACOXL SLC1A1 GRIA1 PTPRB HK2 SLC39A8 AGTR1 IL21R NRCAM MIA2 LGI3 SPHK1 SERPINE1 TTN CD300LF TNFSF13B SFTPD ERG SERPINA1 COL4A3 RGS16 PDGFRA SIRPD FCER1G EPSTI1 NDRG4 AQP9 SPOCK2 VEPH1 AFF3 TREM1 RALA PRF1 EGR2 SSTR1 CXCL9 BDNF EDNRB RRAS SMAD6 KCNN2 NETO2 RGS18 WNT2 KCNK3 PREX1 CCRL2 CCL8 KDR CD5L ARL4C NKG7 TNFRSF1B BCL6B HSD11B1 IL18RAP TSPAN7 LRRK2 BCAT1 ENG PLA2G4C FAP DICER1 CLIC5 TNIP3 BMP2 LAMP3 GPR68 MME NRGN HMOX1 P2RY14 COL4A1 PAPSS2 GNG11 NPR3 RAP2A IFI44L FADS3 PDCD1LG2 IL1RN FXYD6 MSR1 HSPB8 MFNG ADGRF5 AGTR2 CD83 TBX3 NABP1 CDO1 ATP11A CYP3A5 OLR1 KLRB1 INMT SIGLEC7 APLN LCP2 LGALS2 GZMH SEMA3G ADGRL2 BST2 GIMAP7 PLEK ITM2A CMKLR1 STX11 CCR1 CLIC3 TBX2 BTN3A3 ADORA2A ABCA3 FMNL3 DISP1 C1QA ANKRD29 HAS2 BMPR2 CLEC4D ICAM1 HSPA6 CST7 KCNK17 SPRY4 GPR65 BACH1 PTPRC MCOLN2 RASIP1 SCD GIMAP8 IL1B PTPN12 HOXA5 VAMP5 FCN1 HYAL2 RIGI CYBB G0S2 ITGA2B SNX10 SCARF1 C4BPA MUCL3 CETP IFIT3 ADGRG2 CLEC1A CD80 PLA1A FCN3 PIK3CG ETS1 ALOX15B TMC7 GJA5 SLC15A3 MYRF FBP1 RSAD2 PIK3AP1 PCDH12 TAP1 ST6GALNAC5 GCH1 CXCR6 CLEC1B SCTR SMAD7 SGIP1 KLRK1 CD93 RNF182 SLC6A4 ITGA5 TAP2 NFE2 CAMTA1 WARS1 OASL ROBO4 EMP2 RGS9 DOK2 ITK CLCN5 IL33R NLGN4X MNDA TCIM CCR2 ADRB1 PLA2G1B EMCN CCL5 LAMB1 RETN ARHGEF10 SLC6A14 DLC1 SLCO2A1 TFEC TNFAIP6 PDGFB RASGRF1 DENND3 GPR4 EGFL7 ANXA3 GNAI2 GIMAP5 GYPE RSPO2 GIMAP6 CD86 RAPGEF4 S100A8 SPN SEMA6D SLIT2 ZNF649 SERPINB9 PHLDB2 P2RY1 JAML ITGAL APOL3 OAS1 CLEC2B FGF2 STXBP6 S100A3 VEGFC SPARC SIGLEC9 FGR GUCY1B1 ZBED2 ITGB6 HK3 VEGFD SLCO1A2 ASRGL1 GPR146 CYP2C9 SUCNR1 TIE1 CEMIP2 LMCD1 CA2 TNS3 HPGD CSTA NOTCH4 TMEM100 ACE CLDN18 IFIT2 CLEC4A HECW2 AQP1 CAVIN2 S100A4 SLC6A12 HHIP CLEC4M GNLY CD14 ARRDC4 CAV1 TEAD4 CHI3L2 LRRN3 CLIC2 SLC5A9 C1orf162 SEMA6A CD300LG RASGRP1 PAG1 CD274 P2RX7 SCEL BATF2 F11 RAMP2 LRRC32 USP25 RAMP3 SH2D1B ETV1 INHBA HBEGF CLEC4E PTGIR HCK STAC SH2D3C TMEM74B HPCAL1 IL2RB LRCH2 PRX CSF3R THBD SOD2 TUBB1 HHEX SOSTDC1 HYAL1 CPM P3H2 LPL ARHGAP29 DACH1 CLEC7A FSCN1 KL GZMB COL4A4 TLR7 AGER FGD5 GUCY1A2 ATP8A2 KCNMB4 OTULINL LAMA4 CPEB2 GIMAP4 EFNB2 GATA2 ARHGEF26 CD244 RTN1 GCA CSF2 CTSW ANKRD50 ACVRL1 IL7R LIPG CACNA2D2 LONRF3 GPR84 CDH19 DAPK2 RYR2 IFNG LAMC3 ALOX5AP NES CORO1A

Column: pone.0071059.s005.xls-Sheet1-Unnamed_7
Genes (321): AMPD1 CCDC170 MSMB SYT8 SPATA18 CCDC24 CAPN13 SLC52A1 C6orf118 MLF1 TTLL10 SERPINI2 LRRC23 BPIFA1 DRC4 TMPRSS4 C6 SPOCK3 SRD5A2 SIX1 GRAMD1C GJB5 SNCAIP CCDC181 C8orf34 CFAP91 C11orf52 NEK10 ALDH3A1 DRC9 MAT1A ST6GALNAC1 ATP12A FHOD3 TCP11 CNGA3 EYA2 DIO1 SUSD4 AK7 SERPINB5 CLXN SLC4A11 CIMIP1 GRHL1 KIF21A HRK FOXN4 KIF19 SCNN1B PZP KLHL13 SERTAD4 CLDN8 TEKT2 SLC44A4 CLDN3 S100A2 LRRC34 OXTR EFNB3 FBXL13 KIF9 NTS KLK10 THRSP SLITRK6 TIMP4 TEKT1 HHLA2 AK8 LCN2 SPATS1 RPRM FAM3D SOWAHA CAPS TMC5 SIX4 DNAH7 IGFBP2 TRPV4 FUT2 CFAP45 AGR2 RSPH14 CACNG6 FNDC11 CAPS2 STK33 KATNAL2 PROM2 CHGB MORN3 PACRG INHBB CRISPLD1 MMP10 OSBPL6 CLGN LRRC73 SPMIP6 DNAJC12 SCRG1 CRISP2 LRRC46 C11orf16 KLK11 ALDH1L1 AGBL4 CLIC6 TTC12 PKIB HSD17B2 B3GNT3 IRF6 PLEKHB1 PLPP2 DSP DNAI3 GRP TTC16 KRT17 GPR87 SPAG17 NPHP1 MUC20 BNC1 SPATA4 TFAP2B HMGB3 LRRC71 MAP1A PIP SPAG6 ZNF214 TMEM45A FABP6 LRRC18 PNLDC1 KCNJ16 SLC23A1 CRLF1 CXCL6 SAA4 FMN2 PTPRZ1 SPAG8 ESRRG ABCA13 IQCH BTG4 PPP1R36 SACK1A EHF TSNAXIP1 CETN2 TJP3 AKR1B10 NEK11 SPAG16 ESR2 S100P MAK CDS1 RBM24 TSGA10 CEACAM5 ODAD2 DNAI4 SLC22A4 KRT23 IFT172 RFX2 DZANK1 KLK12 ERBB4 MUC4 GSTA3 COL17A1 INAVA CLDN10 PIERCE1 SCGB2A1 SRGAP3 ENPP5 AGBL2 PPP1R14C CCNA1 EFHB KRT5 NAT1 SLC4A8 CEP41 TNFRSF19 CFAP57 NME5 HSPA4L FSIP1 TRIM29 CYP2A13 SLN NGEF KCNE1 GDA ROPN1L WDR49 LRRC56 SPA17 FA2H TEKT3 WFDC6 BBOF1 DNAAF6 ARMC2 CLCA2 C22orf15 CHST9 PRSS12 CFAP100 DST MLIP PIGR COL4A6 DNER WDR54 FZD3 DYNLRB2 NBEA DNAJA4 KLK13 DNAI7 HS6ST2 CDH26 STOML3 CXXC4 MS4A8 FGF14 WNT4 CP SAMD15 DRC2 IL20RA PRMT8 DNAH11 CLDN1 TTC21A ERICH5 FAT2 CFAP47 TSPAN8 SERPINB13 ELMOD1 KRT15 TMEM17 KIF6 PLAAT2 DZIP1L DNAH9 CYP2J2 ODAD4 SLC51A CFAP46 KNDC1 SOX2 RHBDL2 ALOX15 PFN2 BAIAP3 EYA1 DNAH3 BMPR1B OTX1 SCGB1A1 MMP7 POF1B DNAI1 EFHC1 LTF ASB5 SACK1F DZIP3 BBOX1 NMNAT2 ZSCAN4 CFAP161 RIBC2 DNALI1 ARVCF C1orf87 SLC27A2 BPIFB1 SPDEF CNTN3 SLC4A4 SCGB3A1 C22orf23 NEXMIF PPM1E DNAH5 DNAAF4 TSPAN6 ZMYND10 CEP126 MYB TF LRRC43 CAPSL EPN3 BCAS1 VTCN1 ADH7 PTPRT FCGBP RNF32 GABRP CFAP43 WNK2 GON7 DLEC1 ANKMY1
